Paper: PMC9889381
Source: Rummagene, which extracts columns of genes from supplementary tables. Genes are given as human symbols even where the study used another organism, and not in the table's order.

Column: 42003_2023_Article_4520.nxml--Gene
Caption: identified 96 and 24 differentially expressed transcripts (Supplementary Data 4–7) with FDR p value <0.**1**  Top results from the tissue-specific transcriptome-wide gene expression analysis of SDB phenotypes (FDR p < 0.05) in MESAUnadjusted for BMIAJUBAPDGFCSIAEEMP1LHFPL2ZNF665FAM106ATMC3-AS1Adjusted for BMIDUX4L27
Genes (6): AJUBA EMP1 LHFPL2 PDGFC SIAE ZNF665

Column: 42003_2023_4520_MOESM4_ESM.xlsx-Supplementary_Data_4-Supplementary_Data_4_Differentially_expressed_transcripts_FDR_p-value_0_1_associated_with_SDB_phenotypes_in_MESA_without_BMI_adjustment
Caption: sleep study, and the smaller T-cells and monocytes analyses are provided in Supplementary Data **1**  Supplementary Data 1-15
Genes (69): AJUBA ARFGAP2 ARHGEF9 ATP8A2 BCAS4 BCR BEND5 CORO1C CTBP2 CYBRD1 DCBLD2 DNAJA3 DSEL ECT2 EDC3 EMP1 FAM20A GMEB2 HIP1R HPCAL4 ILDR2 INSIG1 JAZF1 KLF11 KYAT1 LHFPL2 LMF1 LRG1 MORN1 MRM1 NOPCHAP1 NPAS2 NUTM2B OR2C1 P2RX4 PARP16 PDGFC PDK4 PFN2 POLR3D RAB39B REEP3 REEP5 SDC4 SEC14L2 SERPINE2 SIAE SKAP2 SLC25A38 SLC45A4 STAP1 TCEA2 TCF3 TCTA TGFBRAP1 TMEM132E TMOD3 TNIP3 TNK1 TRMT44 TSHZ1 TTC24 TUBB6 VIM WDR5 XPO6 XRCC3 ZFP41 ZNF665

Column: 42003_2023_4520_MOESM4_ESM.xlsx-Supplementary_Data_6-Supplementary_Data_6_Differentially_expressed_transcripts_FDR_p-value_0_1_associated_with_SDB_phenotypes_in_MESA_adjusted_for_BMI
Caption: sleep study, and the smaller T-cells and monocytes analyses are provided in Supplementary Data **1**  Supplementary Data 1-15
Genes (14): AJUBA AMIGO1 CCDC85C CDKN1A DSEL KLF11 P2RX4 PARP16 PFN2 RAB39B SAP30L TMEM132E ZFP41 ZNF665

Column: 42003_2023_4520_MOESM4_ESM.xlsx-Supplementary_Data_8-Supplementary_Data_8_Generalized_and_validated_of_tPRS_with_gene_expression_in_WHI_without_adjusting_for_BMI_p-value_0_017; 42003_2023_4520_MOESM4_ESM.xlsx-Supplementary_Data_10-Supplementary_Data_10_Association_of_tPRS_with_SDB_phenotype_in_HCHS_SOL_without_adjusting_for_BMI
Caption: sleep study, and the smaller T-cells and monocytes analyses are provided in Supplementary Data **1**  Supplementary Data 1-15
Genes (22): ATP8A2 BCAS4 CYBRD1 DSEL FAM20A HPCAL4 INSIG1 JAZF1 KLF11 NPAS2 NUTM2B P2RX4 PARP16 PDGFC PFN2 SEC14L2 SERPINE2 TCEA2 TGFBRAP1 TTC24 TUBB6 XRCC3

Column: 42003_2023_4520_MOESM4_ESM.xlsx-Supplementary_Data_9-Supplementary_Data_9_Generalized_and_validated_of_tPRS_with_gene_expression_in_WHI_adjusting_for_BMI_p-value_0_017; 42003_2023_4520_MOESM4_ESM.xlsx-Supplementary_Data_11-Supplementary_Data_11_Association_of_transcript_PRSs_with_sleep_phenotype_in_HCHS_SOL_adjusted_for_BMI
Caption: sleep study, and the smaller T-cells and monocytes analyses are provided in Supplementary Data **1**  Supplementary Data 1-15
Genes (7): AMIGO1 DSEL KLF11 P2RX4 PARP16 PFN2 SAP30L
